Paper: PMC13594750
Source: Rummagene, which extracts columns of genes from supplementary tables. Genes are given as human symbols even where the study used another organism, and not in the table's order.

Column: mmc4.xlsx-Sheet1-Supplemental_Table_3_Global_cell_type_marker_genes
Genes (1599): MARCO CDIN1 IL1RAPL2 BCKDHB ECT2 FYN LRRTM3 GRAP2 PLOD2 TEC PLCL1 ALK ABCA10 AOPEP CAB39L LDB3 ALPK3 ARHGAP24 CHRM2 MKI67 SMYD2 DGLUCY ETFDH EMP1 ADGRL4 PPP1R9A LRRC2 IL7 EPHA3 PPP2R5C ZNF91 PDE8B DGKH ENTREP1 CSDC2 RALYL MYOM2 ATOSA ANTXR1 RIPOR3 MYO18A SDC2 SLC5A1 SORCS1 NTN1 TACC1 INPP5D NGF OTULINL RNF125 PPP1R14C MTUS2 CIDEC SYK PYGB ATP9A PSME4 VKORC1L1 CLMN RAMP1 SCN7A TBX20 RBPMS KAZN KIF21A ELK3 ARHGAP6 FER SRGAP2B FOXO1 ST3GAL1 PTPRC DLC1 AKAP12 RELN XIRP2 TXNRD1 MAP4K3 MAGI1 RNF130 COQ8A BMX NRXN1 ARHGAP10 CACNA1C COL8A1 ABHD2 PAPPA MROH7 TNIK EPB41L1 ARHGAP31 TRHDE SPARCL1 LSAMP PIP5K1B MYPN ANXA5 PSMA1 DIAPH3 FOXP2 PTGER3 ADAM23 TACC2 ST3GAL6 ABCA5 E2F3 HMMR PDE4DIP HOOK2 TLR2 ARIH2 AP1S3 ITGA9 ITK XPR1 TCF7L2 NRXN3 ST8SIA1 STK32B SLC8A3 PTPRG FLT4 OBSCN MTUS1 LRRC1 STK10 RHBDF2 SEMA3A AGBL4 GPI IKZF3 DKK3 TBX5 SLC2A9 DMXL2 NCAPG HYCC1 SH3RF2 KIF4A CAMK4 ADAMTSL1 XAF1 PREX2 WDPCP GAS7 ACSM1 ACTA2 ARRB2 RBM20 CNOT6L TNFAIP8 FBLN5 SKAP2 CDH19 PTK2B RTN1 KIF15 ACSL1 MEIS1 PRKAA2 TOX HK2 PTPRJ ADGRF5 KLHL7 HADHB TOP2A OGDH CAMK2B MRC1 GRB10 DCN PIK3CD CPNE4 CYBB UBE2H CREB5 SLC24A3 ICA1 NCAM1 ADCY6 GRK3 POLR2F HSPG2 DENND1B PKP2 TIMP2 LRRC53 TWIST2 VSIG4 GHR STAMBPL1 AFAP1L1 ATP1B1 PPARGC1A RNF149 CEP152 ERN1 KCNAB2 HOMER1 ZFHX3 LMNB1 EVA1C GRK5 RFTN1 ARHGAP15 PDE3A NCEH1 SIGLEC1 PELI1 PXDN GOT1 GSAP ZNF106 NAV1 ESRRG TTLL7 TENM4 SHISA6 PECR CYRIA ACSS2 ARHGAP25 ACVR1C AFDN MGST3 IRS2 TPM1 FNBP1 MTSS1 THBS1 TRMT9B ANO6 PLEKHG1 SYNDIG1 COL4A4 SGCD ITGB8 HACD1 ASPM SYNE2 CDK17 KCNIP2 TRIM14 RETREG1 POPDC2 LPIN1 KALRN FRMD4B MAMDC2 NRIP1 CFH SELENOP SNTB2 MSI2 LPL TBC1D14 COL4A2 SGK1 PATJ ATP6V0A2 PREX1 YES1 PTPRF KNL1 NDE1 SOBP SYNPO2 PLXNA2 PHTF2 RHOH ARHGAP29 GATA4 ARHGAP5 NTRK3 NDRG4 TENM2 COL14A1 CDH2 HADH PITPNC1 FYB1 USP13 COL5A1 CCSER1 FLNA COL4A5 FSTL1 ADIPOQ CPVL LARGE1 ATP10A HSPA12A CHSY1 HMGB2 RYR3 TMTC2 SPTB GNG2 ADH1B KLHL3 FBLN1 MYRIP LAPTM5 COL27A1 MPPED2 SAMD4A SLC22A3 DYNC2H1 ADAMTS12 RNF152 CCDC18 LDLRAD4 OGA NIBAN1 TENT5A TACC3 MCUB DOCK9 LYVE1 ME1 SPI1 PDLIM3 SUSD1 DSCAML1 ARHGEF7 ELL2 SLC22A4 NOTCH4 RUNX1 RETSAT EPB41L3 PLCE1 GCNT1 CARD11 FRMD4A SLC9A9 RILPL1 PTPRE LARP4 SRPX2 SLC8A1 PTEN SESN1 NDC1 SH2D3C CLCN3 FRMD3 NSD2 IQGAP3 EMC10 PLSCR4 PTPN13 PLEKHA7 VCL ITGA6 KCNT2 ACO2 SIK2 PRKAR2B PRC1 ITGAM RHOBTB3 BLVRB BCL2 PIK3R5 MARCHF1 NTRK2 DGKG DENND5B SLC7A2 SMAP2 SLC12A2 NOX4 PSAP COL6A1 SLCO2A1 EGFL7 PPFIBP1 LDLRAD3 ABI3BP FBN1 CEACAM1 TECRL LRRC8B CENPE PCSK5 EMB MCCC1 SPC25 HPGD ANO2 AKAP13 DDX60L MEIS2 CNTNAP3B STK4 FGD2 MELK MIS18BP1 ITGA8 HPSE2 SHTN1 PDGFC MYOM3 SYNM CPA3 DAPK2 SNTG2 VPS13A ASAP2 EYA2 CDC42EP4 TCP11L2 PCSK6 PDE3B ZNF831 COL5A3 RAPGEF1 SGCG CEP128 ZC3HAV1 MITF FLNB NRG2 FAM13A CRPPA PRKCQ SAT1 UQCRC2 SETBP1 CNTN4 ASB2 ALPK2 PARVA VIPR2 PDGFRA GINS3 ECT2L BMP5 RNF207 DIPK2B ITGAL PRDM16 SMC4 EDNRA XKR4 RAB31 TPM4 RRAS2 ADGRD1 NEK7 NFYC VIM STOX2 TSPAN18 ABLIM3 PPFIA2 PBX1 SAMD3 MS4A4E CIT IRAG1 PFKFB1 RBMS3 SLIT2 ABLIM1 IGFBP7 IL10RA LYPLAL1 EDA EVL ESR1 KIF11 CD9 NUDT4 ABHD5 SCN9A TSPAN3 TFRC AASS EPAS1 PTPN3 ZBTB46 SLC16A12 NALCN ELMOD3 MYH7 ITPR2 RORA CADPS2 KCNMB4 CLSPN FBXO32 GEN1 STARD13 HADHA PXDNL REEP1 THUMPD1 INPP4B PDHX RASA3 PACRG SMIM8 ELAPOR2 ZDHHC14 STON2 DST IL1RAP SMYD1 RNF144B KNTC1 CADPS PIK3AP1 DAPK1 GAB3 EGFLAM CDC14B DHRS3 MMS22L SLC7A6 ESPL1 HMCN1 CARMIL1 EMCN TPO ROR1 ROBO1 BACE2 ADGRA3 SDK1 ALCAM TRPM7 ACTC1 GAS2L3 GUCY1A1 ADHFE1 STAT4 ABCA1 P2RY14 PRR11 CADM1 CTTNBP2 CFAP61 FHL1 ASB15 BSG ZNF367 MAGI2 NCAM2 LIMK2 SPTLC2 MPP3 PPP2R1B PTPRZ1 C21orf58 EYA4 BTNL9 ZNRF1 GLUL SMAD1 SCN5A CORIN UBE2E2 HELLS SEMA6A CHSY3 FCGR2A SGO2 SIPA1L1 CTNNBL1 PZP NOTCH3 STARD7 GJC1 KBTBD12 NEBL PRKN CASQ2 ABHD17B MPP7 SEMA3D ZNF680 CSAD KIAA1671 CKAP5 NHS RACGAP1 FAM227B ARHGEF3 FAM20A SYT1 KIAA1217 MYO18B KCND3 SH3RF1 NPAS2 THSD7A P2RX1 TMPO APLP2 CD38 DOCK5 LRP1 ART3 HS6ST1 PCSK2 LIMA1 ENPEP RBFOX1 EGFR SIPA1L2 PPP1R12B CD163L1 CKAP2 TFPI GTF2IRD1 TGM2 GPM6A PKHD1L1 ANK3 NFIB GLIS3 SRGAP2 CMTM8 C1QB A2M NEDD9 SGMS2 CLSTN2 CKMT2 ANLN TMEM131L IQCJ-SCHIP1 MYL9 TRIM54 PAQR3 ARHGAP18 GPAT3 MYBPC3 GAS2 MYO5A NEXN COL3A1 TG TENM3 PDE7A GBE1 ZFAND5 WARS1 MDH1 POT1 RCSD1 ACTN1 FABP3 SEC14L1 LTBP1 JPH2 TGFBI NFATC2 FHIP1A GULP1 INSR PARD3 IFI16 COLEC12 SLMAP COL28A1 SAMD12 SLC16A10 CTNNA3 EFNA5 SORBS1 COL1A2 ASAH1 ADCY7 KIF20B CDH13 PTPN14 TNNI3 INSYN2B BCL6 AFF3 TMEM132B MAPK10 PDZD2 LAMA3 HSDL2 SOX6 KCNIP1 ATP2A2 APOL6 HCLS1 PPM1L LPAR1 DAAM2 ECE1 ZBTB43 P2RY8 MAP4 SHROOM4 SMOC2 KCNMB2 EZH2 KIT IQGAP2 APOLD1 PIP4K2A LNX1 MFSD1 AFG3L2 KYNU SEMA3C LAMC1 ADAP2 SYTL3 TNXB AP1B1 LCP2 NUAK1 AP2A2 BNC2 VWA8 PAWR CRISPLD2 STEAP4 PAG1 RIPOR2 AIG1 RTN3 ASTN2 ADGRB3 C2CD2 MACROH2A2 PDZRN3 MAGED1 PLA2G5 FANCA GREB1L DOCK2 DCBLD1 BRIP1 SH3PXD2A STOM ITGAV ST6GALNAC3 NRAP TMEM108 LMOD1 ABCA9 ECHDC2 MAOA BICC1 KIF14 CNKSR3 PLIN4 IL7R PTPRK HEG1 SPECC1 LRRTM4 KLHL24 GLRX CCDC141 ADCY3 PROX1 PRKAR1A ASPH TRDN MICAL3 CFD RPGR PDE1A NHLRC2 COL15A1 TTN BLM CERS6 MBP PIK3R3 NNMT SPON1 SHANK3 RGS5 UQCRH TBXAS1 PYGL TPK1 LGI4 CBR4 GFOD1 LGR4 NDRG1 CPNE5 THRB SHISA9 FRMD6 TMEM178B MFN2 NID1 PLIN1 RIGI RAB27B FCGRT MYO1D KLHL23 LCP1 ADCY5 UST FHOD3 AGFG1 SMAD6 PCDH15 MYLK3 IL1RAPL1 CHCHD3 RBM24 ACO1 SLC1A3 ITGA4 DGKB PSD3 MCAM CENPI EHBP1 DCP1B KCNQ1 GASK1A DTWD2 RUNX2 CSF1R GPT2 CCDC88A PRIMA1 POLQ TBC1D2B CD74 PARP4 RALGPS2 PLTP SDHA ITIH5 ACAT1 MTHFD1L MLYCD PPP1R3A GABARAPL1 FYB2 ABCA8 ARHGAP22 CDH11 TMEM38B CGNL1 PLPP1 HACD2 SGK2 FABP4 CYRIB QKI MAP3K5 GNAQ VWF MID1 CPE NRP2 MYBL1 ANKRD1 ATM TLN2 ARHGAP20 STK17B COL5A2 CALD1 MECOM BACH2 PHLDB1 MYH14 SLCO5A1 NIPSNAP2 BMP2K BCAT1 SVIL ZNF536 CMYA5 SRL CCDC80 IL13RA1 TAGLN LAMB1 MYO1B B4GALNT3 COL6A2 ADGRL3 PCED1B PDK4 GRIK2 LIPE CYYR1 LDB2 CECR2 SYNE1 DTNA ARHGAP42 MCTP2 EYA1 MYLK KLHL4 HCK NDC80 CDKL5 PARP8 CYP2J2 PDE4B PRKG1 SMAD3 RERG AKAP6 PELI2 TBCD LMO7 LMOD2 IL1R1 TRPS1 TMEM132C FHIT PPARG ZNF521 ADGRL2 NAMPT MAPKAPK2 AOAH CEMIP2 NLGN1 GUCY1A2 ACSM3 ACOT11 HDAC4 WWTR1 CD96 PPP1R16B TBX1 COL4A1 EPB41L4A ST7 PPM1K ERG SPRED1 SNCA LPP POSTN PNPLA2 OSBPL1A DES EMILIN2 GRAPL CDC42SE2 SLC38A1 EPB41L2 VWC2 TRABD2B LIMCH1 RPS6KA5 HHATL CTNND2 ST8SIA6 PEBP4 GRIP2 COX10 MAOB PRKCB PRR16 KANK1 HIF3A PCOLCE2 SHMT1 IGSF21 NT5DC1 SORBS2 CACNA2D3 RYR2 ATP1A2 ELOVL5 DOCK10 CATSPERB ADGRE5 TMEM135 RASGRP1 TMEM168 PTPRB DYNC1I1 PTPN22 TET3 LAPTM4B CYB5A RGS6 NDRG3 MYO1E BUB1B TRERF1 PTGIS RNF150 FN1 LNPEP FASN VRK1 SPOCK1 H2AZ2 ASPA CACNA2D1 TRIM63 BCO2 SOX5 PDXK TNS3 GARRE1 NLGN4X SLC27A1 FBXO40 EXOC6B L3MBTL4 FOCAD UGP2 TANC1 ATP13A3 MGLL UNC5C MTFR1 SH3D19 CENPP FBN2 SRGAP2C AGMO EBF1 DISC1 CHL1 PPARGC1B GPD1 GABRE CD86 LRRK1 ERBB3 DMD GAB1 MAP2K1 PYHIN1 APBB1IP HPGDS PLCL2 TBC1D1 TGFBR3 RESF1 GYG2 NXN SVEP1 QTGAL ABCC5 ADIPOR2 PIEZO2 EAF2 WDR49 CIITA CHST9 GALNT18 CPED1 SLC11A1 MMRN1 PLEKHA5 ZBTB7C PPFIBP2 KIAA1549 FPR3 ELN IGF1 SMPX TPRG1 ZNF827 DOCK4 ATAD5 HSPB7 TMTC1 INSC ANXA1 TMEM71 THEMIS MACROD1 KCNH8 LIG1 ACYP2 GMPR HMGN3 GLI3 ELMO1 CD163 ECHDC1 CCL21 TSPAN9 RNF217 ARHGEF10L NUSAP1 SPHKAP MAPK4 ALOX5 FHL2 BZW2 VPS8 C7 GARNL3 RASGEF1C ZFPM2 MSRB3 STAB1 TC2N TSPAN5 SLC41A1 DLG2 SEPTIN11 NPR3 ACACB PRKCH PLAGL1 GNG7 MSR1 PRELID2 RCAN1 SAMHD1 ACADVL ACSF2 HNMT KIF18B ACER3 NCAPD2 CCND3 EBF2 CLEC7A CS GALM NMRK2 UBASH3B CMKLR1 DYSF HECW2 TLE1 CADM2 OSBPL3 MLIP FILIP1 PTPRD PPP1R1C GTSE1 CCDC88C LIMS1 SLFN12L COL18A1 PAK1 TFEC TMEM65 RBL1 CD247 LEPR PTPRM PARD6G ITGA7 TMEM164 LRRFIP2 TRIM55 FMN1 DOCK8 NWD2 KANK3 MRPS25 BMP6 DENND2A ADAMTS9 FGF12 DEPDC1B ZGRF1 GPD1L MFSD11 CBLB PAPSS2 COL6A3 CYTH1 PRKX SNED1 MCTP1 STXBP6 RASGRP3 MACROD2 LAMA2 RASGEF1B PPM1H DLGAP2 CCDC3 ST8SIA4 SKAP1 PLCB4 MYOCD CAT CPEB3 BCL11B RALGAPA2 TPX2 NNT MME ZNF117 PLXNA4 PODXL ADAM28 EPB41 KCNN2 SNRPN MERTK ENG SLC4A3 EPB41L4B TTC39C WNK2 PHACTR1 ALDH1L1 PLAAT3 COL23A1 CTSC TMEM245 PRKD1 FERMT2 MYH11 KAT2B PKIA LGMN PGM5 SORT1 BMPR1A STRN BRCA2 VIT ERBB4 TEK NKAIN3 MGST1 USP28 TRIQK PLN GNAI1 FAM111B PFKFB3 STX3 ABCA6 FBXL7 CENPK ADRA1A PHLDB2 RFWD3 NRG3 PARD3B ATP8B4 DCUN1D2 CLIC5 SLIT3 TIMP3 PALD1 MYCBP2 NCK2 EEIG2 CAV2 NOSTRIN SPATA6 F3 PDLIM5 CCDC85A SNX2 TMOD1 CHST11 INHBA MS4A4A PIK3R1 RPA3 STRADB LRRC4C CPNE8 TSPAN11 DOCK3 NEIL3 EPS8 B3GLCT F8 RHEX KIRREL1 NRG1 CALCRL RHOJ FRMD5 GPM6B C2CD5 SLC38A11 SIRPB2 ATAD2 PLCXD3 PCDH7 ITGA10 ZEB2 VAV1 SPARC KLHL31 RASGRF2 FSD2 STIL RPS6KA2 CTSB TBX2 TRAK2 TNNT2 SFMBT2 NALF1 PALLD NCAPG2 VAV3 MPC1 MYOM1 NEGR1 NCKAP5 AMMECR1 NAALADL2 CASZ1 MDFIC ARHGEF17 SNTB1 SPTBN1 NHSL1 ST6GAL1 THEMIS2 SRGN RALGPS1 SEMA5A LCLAT1 SLC35F1 KHDRBS3 CHPT1 GPAM ADPRHL1 LYN TEAD1 RCAN2 GABRB1 F13A1 CD36 MLF1 CDK15 PRKCA BCL2L13 PDGFD SRGAP3 FIGN NTM MCF2L MYO1F NUF2 MAP3K20 CPM AQP7 COL21A1 ENOX1 MAPRE2 ANKRD44 SAMSN1 NEDD4L LVRN GALNT17 PPP1R13B AKNA WDFY4 NCKAP1L FLRT2 MAST4 RGL1 ADGRG6 ITSN1 FANCI FGF13 SYT2 PPP1R12A PRICKLE2 GRXCR2 LHFPL6 DTL ZEB1 TSHZ2 ANGPTL4 GRAMD1B ANK2 FGD5 MAP1B MLXIPL PALM2AKAP2 PPP2R2B SLC25A12 DDR2 P4HA1 RBM47 RAI14 ARHGAP11B MAP3K8 PARPBP KIF13B NEK10 FLT1 EPHA4 NBEAL1 PPTC7 ANKS1B MRAS NBEA SLC25A36 PAM IL18R1 MREG HDAC9 DACH1 CR1 EXOG TOM1L2 DPYSL3 MYH7B CRIM1 FLI1 VCAN LRRC39 NFASC PPP1R13L PPP2R3A CACNB2 PDGFRB GPR155 TMEM182 RASAL2 BMPR2 MTARC1 NMD3 KCNMA1 DCLK1 MASTL YAP1 DIP2C PLIN5 APP ABCC9 SMIM12 STK33 MANBA TMEM116 RASSF2 ITGA1 MGAT4C CPEB4 TJP1 CLMP GMDS LIMS2 MAST2 STK39 EML4 TPM2 LIN7A SLA ZNF710 TRARG1 PALMD ASB18 ARHGEF26 ADAM19 APBB2 PLS3 ADAMTSL3 TMEFF2 PECAM1 DNM1 CD4 DPF3 CRADD TNFRSF1B CIP2A GCNT2 COBLL1 MARCHF3 SLC7A6OS PCDH9 NSFL1C MAN1A1 ARAP2 SEMA4D CAMK2D GPRIN3 MYH6 AGAP1 CHKA CIDEA BLCAP LRIG1 CTIF TLR4 ARL15 BCL11A DECR1 SMOC1 KCNE1 OSBP2 PTPRS PRSS23 SYNE3 CEP112 SYNPO ANO5 PLCB1 SLC22A23 TXNIP CTSS TMEM117 IKZF1 ENAH NTN4 CDC42BPA SLC16A7 GSN MYL3 PLXDC2 RARB NR6A1 MED12L CAP2 TTC39B GNA14 RRM2 TBC1D4 SMCHD1 TANC2 PC WDR76 ZNF385D CHST15 KIRREL3 GPC5 STRBP ACSS3 AIFM2 DSTN GAREM1 FAM111A SLCO2B1 RBPJ RIN3 HRH2 MS4A6A SASH1 SLC18A2 DOCK11 CLEC2D COL4A3 SLC4A4 PDE1C ADAM12 BARD1 MAML3 SMYD3 GPC6 RBMS2 THSD4 TXLNB PID1 MEST RTN4 TCF4 FRY FGF14 MYOZ2 ST6GALNAC5 TNNI3K LAMA4 ACTN2 CSRP3 ENTPD1 ETS1 PKP4 XYLT1 NCAPD3 SLC20A2 COBL KLHL29 MATN2 SEPTIN6 SLC19A3 IRAK3 VEGFA DPY19L2 CABLES1 RAPGEF5 CRLS1 CD44 CENPF

Column: mmc4.xlsx-Sheet1-Unnamed_1
Genes (1598): ACSL1 LRRC39 MYH7B CMKLR1 ELMO1 MCF2L LTBP1 EYA4 MPC1 NBEA SEC14L1 JPH2 MS4A4A HACD1 SLC20A2 FBN1 MYRIP RHOJ GPRIN3 CPEB4 PYHIN1 PELI1 AASS ACOT11 NHLRC2 GRXCR2 SAMHD1 GRK3 COQ8A RTN1 CARMIL1 SLC7A6 RNF152 COL1A2 PIK3R5 MMS22L C1QB TNFAIP8 RIPOR3 CTNNBL1 PLIN1 RACGAP1 KCNE1 MAP1B HADH FGF14 SKAP2 ZBTB7C LRRC4C PPFIBP2 STK39 CPNE8 SDHA PTPN13 MACROD1 STARD13 GRIK2 VKORC1L1 EMILIN2 ACTA2 VPS8 SLC1A3 CDC42EP4 WDPCP DOCK9 ALDH1L1 PLOD2 SEMA3D ADAMTSL1 ANKS1B ITGAM RASSF2 NTRK3 MGLL MAP4K3 LHFPL6 CRISPLD2 L3MBTL4 MKI67 COBL LRRC1 ZNF91 LNX1 DECR1 NNMT SPTB NCKAP5 CD9 AMMECR1 CLIC5 KIF4A SMAD6 HSPG2 C2CD5 THRB TJP1 FIGN PRR16 PPM1L NKAIN3 TBX2 AIG1 DDR2 RALYL PPARGC1A GPM6B PAK1 SRL ENPEP ATAD2 MPP3 SMC4 SRGAP2B MAPRE2 CYRIA MSR1 CAB39L PARP4 FSD2 TAGLN LPP PLCL2 KLHL3 AFF3 SLC16A10 SEMA3A AGBL4 NOSTRIN ITK ANTXR1 THEMIS2 ESR1 VEGFA HEG1 DGKB ABCA6 ARIH2 HACD2 MCTP2 BRIP1 IQGAP3 USP13 EPB41L1 LPL EHBP1 GNG7 TMOD1 FBXO32 SORT1 FANCA ENTPD1 ANO5 COL8A1 ABCA5 TSPAN9 GMPR TRIM63 LGMN TSPAN18 CDC42BPA SRGAP3 CCDC141 NLGN1 SORBS1 YES1 PRKX SAT1 PPTC7 PELI2 CAMK2B AGMO TMEM131L IL1RAPL1 ITGB8 KANK3 SH3PXD2A IFI16 HNMT KAT2B TPM2 RAPGEF1 PPP2R3A IL18R1 FRMD4A MAP4 MAOB VWF CBR4 TPO TACC1 KIF20B NXN RRM2 SRGAP2C FHL1 RBPJ FLT4 RFWD3 ENAH TMEM132C CHSY3 SLC16A12 POT1 PCSK5 ERG SYNDIG1 BLVRB COL4A2 TACC3 SPTBN1 ADCY5 CKAP5 TNNT2 SORBS2 QTGAL SHISA9 PSD3 CD86 TXLNB CYB5A PLCXD3 ADAM23 IGFBP7 HADHB TRPM7 COL27A1 PLS3 P2RY14 ST6GALNAC5 CALD1 NUF2 GUCY1A1 DPF3 RASGRP3 LDB3 TMEM71 LIN7A TANC2 SAMD4A DOCK10 BACE2 ANKRD1 C2CD2 MS4A4E HMCN1 ERN1 SNRPN PRKCH SLC22A4 NTN4 ITGA6 NDC80 RYR2 GABRE CD163 PECAM1 RILPL1 BCO2 A2M EVA1C BUB1B FRMD4B CALCRL UGP2 GINS3 NOX4 LAMB1 SYNPO NALF1 CHST15 VPS13A GYG2 DENND5B SLC8A3 SMAD3 NEK10 FOXO1 SLC16A7 DIAPH3 ABHD5 TRHDE SEMA5A PTPRF ATM TENM2 CLMP CDK15 CEP152 MED12L DSCAML1 MTUS2 FBN2 TBC1D14 AQP7 KLHL7 MELK SHMT1 HSPB7 PDZD2 SPI1 NT5DC1 EDNRA CRPPA ITPR2 TNNI3K PTPRM ARHGAP20 COL4A5 BMP5 LCP1 TTN SNED1 EMC10 DOCK4 PPP1R14C FILIP1 SYNPO2 RETREG1 PPP2R1B NDRG3 CTSB KCNMB4 KCNMA1 NTN1 ARHGEF3 NTRK2 PITPNC1 WDFY4 KCNT2 ST6GALNAC3 TSPAN3 ELK3 ACYP2 MYO1D PLCL1 ENTREP1 PTPRK FERMT2 MEIS2 WNK2 CLEC7A ME1 PDK4 PPP2R5C PDLIM3 ALK MAST4 DLC1 PKIA RASGEF1C HECW2 ADCY3 EMCN KLHL24 TLN2 BLCAP HDAC9 TBXAS1 TRPS1 RAI14 PCDH15 DES RASGRP1 CAMK4 ZEB2 ICA1 ADCY7 PECR COL5A3 RHBDF2 NAALADL2 CPA3 ADGRL3 DAPK2 CKAP2 FYN LAPTM4B MYO1F MYOM1 TEAD1 LAMA4 MYBPC3 CECR2 FLI1 PYGL LIMA1 APOLD1 ADGRG6 MPPED2 SMOC1 TMEM116 MLF1 ABCA1 GRAMD1B TBX20 CIDEC CCDC3 KLHL31 RBPMS SYT1 ZNF521 AKAP6 STON2 PPARGC1B GJC1 MACROH2A2 NIBAN1 HPGDS BCL11A NEXN ZNF536 POLQ TC2N CD38 LAMA2 PHLDB2 SYK CASQ2 SAMSN1 PLXNA4 ART3 ITGA8 GNAI1 CPEB3 ABCC9 NEDD4L NWD2 KIAA1217 RPA3 TENM3 VCAN RHEX COL18A1 PPP1R9A ZNF367 AFG3L2 FBXL7 UBE2H PTPN14 CCND3 NCAPD2 NGF NCEH1 HMMR PRKAR2B XAF1 RBM24 GRK5 COX10 SPATA6 COL6A3 HHATL PRKG1 TGFBI TCF7L2 FRMD6 CR1 NFIB NCAPG2 RCAN2 BMP6 KCND3 ASTN2 CS RBMS3 TRABD2B ATP9A CENPF PRKAA2 HS6ST1 CORIN ANXA5 VCL ACO1 DENND2A ADGRF5 ANO2 MID1 CYRIB STAMBPL1 PARPBP AKAP13 TMEM135 BNC2 EPS8 MGAT4C ASB2 PPP2R2B SMYD3 SKAP1 CTIF KBTBD12 PLXNA2 LNPEP ADGRE5 FSTL1 NRP2 BMP2K LIPE GABRB1 PALLD TECRL CRADD GPT2 DISC1 MCCC1 SLC12A2 PPP1R1C MAGI1 LIMCH1 ACACB SLC35F1 ST7 FGD5 VRK1 LRRFIP2 PZP ARRB2 ATP10A RASAL2 STK17B XYLT1 SPOCK1 MPP7 SLFN12L COBLL1 REEP1 DLG2 PRDM16 SMYD1 AOAH PLN OGA FOXP2 CACNB2 EGFL7 MAST2 MTUS1 LEPR PDGFRB PDGFRA CADPS PLCE1 NPAS2 AFAP1L1 RNF217 PREX1 GAB1 PYGB NPR3 TCF4 MAPK10 GABARAPL1 PHTF2 ARHGAP29 CCDC85A NEK7 PARD3B PIP4K2A EPB41 ASPH C21orf58 LMO7 PLTP ARHGEF26 CPNE4 PLPP1 ASB15 PPP1R13B TWIST2 ADGRD1 ARHGAP31 AP1S3 PALD1 CADPS2 TPX2 MYOCD DPY19L2 VIM ARHGAP10 APOL6 MAPK4 SPARCL1 CIDEA SPHKAP TGM2 COL4A4 SLC5A1 RBM20 TACC2 SGMS2 PREX2 MERTK GSN SYTL3 PCOLCE2 UQCRC2 HPSE2 CENPP FCGRT CENPI TXNRD1 TRIM14 UBE2E2 HYCC1 DSTN STX3 INPP4B ABLIM3 SGO2 CSAD ABHD2 GALNT17 TIMP2 DCN HIF3A RNF149 CKMT2 MEIS1 CBLB MYCBP2 MYL9 OSBP2 CAP2 GEN1 CD163L1 CDH19 PARD3 LRRC8B GRAPL MACROD2 EGFR PRKCB SMYD2 CGNL1 FRMD5 GMDS KLHL29 CHSY1 KCNQ1 CSRP3 STK4 SMIM12 NDRG1 TET3 CSDC2 CAT MAGED1 ADAM19 HDAC4 CYBB EPB41L3 CD36 ITSN1 EYA1 SEPTIN11 PPM1K TRIM54 SPRED1 IKZF3 NCAPG PIK3CD CLMN POPDC2 ACTN2 NRXN1 IL10RA NMD3 STYXL2 FMN1 ARHGAP42 FAM13A PPP1R3A BCAT1 MYH11 GUCY1A2 MFSD1 RGS6 ECE1 UST AIFM2 WDR49 RPGR RNF125 CFH PPP1R12A EBF2 EXOC6B PIP5K1B SLC19A3 F3 IKZF1 BMPR1A PRSS23 IQGAP2 VIPR2 CFD ALCAM NBEAL1 RASGEF1B NRAP PAWR GAS2 SETBP1 SGK1 CDC14B SRGAP2 MAP3K8 NSD2 CAV2 SOX6 SH2D3C GTSE1 PDE4B LARGE1 SPECC1 SCN7A KHDRBS3 RIGI FHIP1A SMIM8 VIT ABI3BP YAP1 CLCN3 ARHGEF10L SNTG2 SLA MYL3 SDC2 ALPK2 EPAS1 PRKN PLXDC2 ZC3HAV1 MATN2 ZNF385D SLC22A23 ARL15 GNG2 ACVR1C ITIH5 ADRA1A RPS6KA2 RASA3 PARVA PTEN CTSS IL7R ROBO1 NCAPD3 PPM1H EML4 INSC INHBA ENOX1 P2RY8 GPC6 POSTN LDLRAD4 DAPK1 HOOK2 VSIG4 CNKSR3 KALRN PDE8B GLIS3 GRIP2 KIF11 SHROOM4 LARP4 TMEM38B GCNT1 PNPLA2 CTSC GASK1A SMPX TMEM168 EPB41L4A NDC1 CADM2 TGFBR3 LRRTM4 DCUN1D2 ANK2 MYLK GULP1 PDE7A KCNH8 RALGPS1 CADM1 PCSK6 NOTCH4 CTNNA3 TSPAN11 SRGN MTSS1 THSD7A PDGFD TENM4 CATSPERB FHIT FRY ARHGEF17 VWA8 HELLS COL23A1 APLP2 IRS2 CTNND2 SH3RF2 HK2 MGST1 ENG CD4 COLEC12 BCL11B CPVL DTL MAP2K1 CHRM2 RNF207 PSME4 NFATC2 DYSF RAPGEF5 HMGB2 LAPTM5 PTPRD BRCA2 SLC8A1 DNM1 PC PPP1R13L PDE3A ZNRF1 DCBLD1 NALCN OBSCN GAS2L3 PDLIM5 DST MYBL1 TTC39B CDH13 INSYN2B ACO2 COL28A1 SLC11A1 BLM ST8SIA4 CARD11 GAB3 SLIT3 PODXL RAB31 NCAM1 SLC24A3 ECHDC2 CCDC18 COL5A2 CHPT1 GLI3 SLCO2A1 IGSF21 NTM ECHDC1 PKP2 NEBL NEDD9 PHLDB1 PCED1B TBC1D2B TLE1 FHOD3 RHOH SYNE1 POLR2F TG MS4A6A KAZN SDK1 C7 TNFRSF1B MME MSRB3 FAM20A TRIQK DAAM2 CD74 COL14A1 VAV1 PLA2G5 DKK3 SHTN1 FGF13 SUSD1 MCUB TRIM55 GTF2IRD1 TRDN ABCA8 PFKFB3 PLSCR4 KCNIP2 CDH2 DOCK5 NHSL1 NRG2 KIT SLCO2B1 SLC2A9 TOM1L2 TEC PLAGL1 ITGA4 FCGR2A GPI EMP1 RFTN1 EYA2 TRARG1 TFPI PLAAT3 CENPE LSAMP PALMD DIPK2B KIF21A NUSAP1 FGF12 SRPX2 ERBB3 SASH1 NCKAP1L TBC1D4 AGFG1 ADGRB3 GSAP TNXB ARHGAP24 GPD1L RBL1 RAMP1 FRMD3 NCAM2 EPHA3 SYNM SMOC2 MCTP1 FBLN5 TLR2 ACTN1 GBE1 ESPL1 ABHD17B DENND1B PLCB1 ANLN ATOSA MYH14 DTWD2 SLC22A3 AQP7B ADAP2 GOT1 ELN DIP2C CEP112 STK32B TBX1 VAV3 BSG PTPRC AP1B1 DCP1B CCL21 SLIT2 ELL2 MGST3 STK10 BMPR2 RGL1 ATP1A2 ARHGEF7 GRB10 CYTH1 NRIP1 FHL2 BCL6 CENPK RNF130 PRELID2 STEAP4 CERS6 RIN3 PRR11 KIRREL1 MYO18A TMEM182 MAGI2 DGKG CNTNAP3B SEPTIN6 SYNE2 ELAPOR2 ZNF827 ABCA10 TTC39C NFYC COL4A1 MITF KYNU DGLUCY SLC4A4 RELN CLEC2D FPR3 GHR ADGRL2 ATP2A2 LPAR1 SESN1 ARHGAP18 PPFIBP1 RBMS2 PTPRJ TENT5A IRAG1 PRKAR1A SORCS1 TNIK INPP5D LIMS2 XPR1 MAML3 GPD1 FLNB SELENOP ASB18 XKR4 APBB1IP RBFOX1 ACSS3 CLSPN FASN COL6A2 TFRC B4GALNT3 MAOA CHST11 MYO1E AKAP12 ADGRA3 MASTL TNNI3 ASAH1 SOX5 CHST9 P2RX1 DOCK3 H2AZ2 KIF14 SOBP ARHGAP25 GPAT3 MAP3K5 HPGD IL1R1 PAM WDR76 BMX DGKH SLC7A2 INSR COL5A1 BTNL9 STRBP CPED1 STIL CABLES1 TMEM108 NRG3 MARCO FYB1 PHACTR1 AFDN ZEB1 PAPSS2 ADPRHL1 ADIPOR2 KNL1 STRN EPHA4 RETSAT MYH6 ST6GAL1 PTPRG P4HA1 MYOZ2 HOMER1 NAV1 SGCD LPIN1 LDB2 SLC41A1 KIF15 NR6A1 ACER3 PIK3R3 SLC38A1 FABP3 MCAM MIS18BP1 LIMK2 DEPDC1B CPM PTPN22 CPE ANO6 PRC1 SNCA GARNL3 MSI2 MFN2 MYPN EFNA5 TPK1 LCLAT1 RHOBTB3 AP2A2 SLC9A9 PACRG RUNX1 CIP2A SLC18A2 TTLL7 UQCRH SNTB1 ETS1 ETFDH CDIN1 PDE4DIP FLRT2 ARAP2 ASAP2 PGM5 ZBTB43 MANBA PALM2AKAP2 MYH7 TXNIP TOX CSF1R NEIL3 LAMA3 TIMP3 FANCI SLMAP ARHGAP5 SLC25A36 FLNA PPP1R16B THEMIS ABLIM1 LIG1 KIF18B PLCB4 E2F3 CEACAM1 RUNX2 TMTC1 FNBP1 KCNAB2 F8 F13A1 LMOD1 PXDNL MARCHF1 GRAP2 NLGN4X PARP8 EZH2 THBS1 ABCA9 FAM111A ROR1 PTK2B MYO18B SLC7A6OS CREB5 ATP1B1 KCNIP1 PDZRN3 NRG1 NSFL1C STXBP6 PPARG CCDC88C MROH7 MYO5A BCL2L13 VWC2 SEMA3C EVL FN1 SIPA1L2 LRRK1 UBASH3B SGCG MRC1 LYPLAL1 ANK3 KIF13B RGS5 CYYR1 NDRG4 ACADVL NRXN3 CMYA5 ST3GAL6 SCN5A NAMPT GALM RARB FLT1 NFASC ALOX5 ELOVL5 SAMD12 PTPRZ1 LGR4 PCDH7 APBB2 ADCY6 PLEKHA7 HSDL2 RNF150 COL15A1 RASGRF2 PIEZO2 CMTM8 SHISA6 ACSM1 PRICKLE2 NEGR1 TBX5 COL6A1 PRKCQ PATJ PEBP4 GAS7 RTN4 LIMS1 TRERF1 TMTC2 RIPOR2 PDXK EPB41L2 ACTC1 IL13RA1 DOCK11 MYOM2 EGFLAM GPAM ZNF831 MAN1A1 CNOT6L QKI SMCHD1 TMEM164 SEMA4D CIITA PLEKHG1 AKNA RCSD1 BCKDHB BICC1 SNX2 TPRG1 SHANK3 ACSF2 SIGLEC1 CCSER1 PSAP DDX60L GLRX LRP1 CEMIP2 ITGAV OGDH ZFPM2 LVRN LMOD2 CCDC88A HRH2 ADIPOQ MDH1 ESRRG ATP6V0A2 XIRP2 GARRE1 PAG1 NDE1 KIAA1671 FAM227B PBX1 CACNA1C STARD7 CDC42SE2 CYP2J2 DACH1 COL3A1 CDH11 PKHD1L1 LYN HCK MICAL3 WARS1 CAMK2D KANK1 PLIN4 PDE1A DLGAP2 GAREM1 CTTNBP2 CHL1 ST8SIA6 SNTB2 TRMT9B MYOM3 TBCD AOPEP HSPA12A PARD6G LRIG1 B3GLCT UNC5C ST8SIA1 ECT2L MTARC1 CHKA SCN9A TSPAN5 ZNF710 PTPN3 CD96 COL4A3 EAF2 DYNC2H1 PTPRB SEMA6A PTPRS TMEM117 MAPKAPK2 FBLN1 OSBPL1A NID1 IL7 THUMPD1 ITGA1 ANXA1 KNTC1 PTPRE ACSS2 KCNMB2 MTHFD1L CDKL5 ADHFE1 TFEC HADHA PID1 GNAQ PTGIS ITGAL DCLK1 RCAN1 EEIG2 APP EDA ACAT1 GREB1L ELMOD3 ITGA9 LRRC2 IL1RAP COL21A1 ST3GAL1 ZNF680 PLEKHA5 DMXL2 STK33 NUAK1 THSD4 AGAP1 KIAA1549 ERBB4 GPR155 LCP2 ZFHX3 TMPO SPON1 ZFAND5 SFMBT2 IL1RAPL2 TEK OSBPL3 LAMC1 BCL2 TNS3 LYVE1 RERG LDLRAD3 IRAK3 CEP128 TRAK2 MMRN1 MDFIC ZDHHC14 GLUL EMB USP28 KIRREL3 PPP1R12B RALGAPA2 RYR3 ABCC5 ADH1B ASPA CD44 PDHX DYNC1I1 IQCJ-SCHIP1 RBM47 ACSM3 CLSTN2 ADAMTSL3 STOM PTGER3 SGK2 SPC25 CFAP61 PROX1 NOTCH3 LRRTM3 RTN3 TMEM65 BARD1 MREG ATP13A3 ADAM28 MEST GALNT18 ZNF106 SIRPB2 SPTLC2 MRAS DMD MYO1B FGD2 LGI4 SH3D19 CACNA2D1 STAT4 CD247 LMNB1 ARHGAP15 NHS GPM6A ECT2 PDGFC SLC25A12 TMEM245 SLCO5A1 TSHZ2 MECOM FER STOX2 TMEFF2 PCSK2 SMAD1 ATAD5 SAMD3 FABP4 CRLS1 MTFR1 ANKRD44 FYB2 ATP8B4 DHRS3 MBP PXDN CDK17 ADAM12 ZGRF1 ITGA7 MARCHF3 RORA FBXO40 NMRK2 DPYSL3 NUDT4 PAQR3 ARHGAP22 DOCK8 SIPA1L1 GCNT2 TANC1 NNT EXOG FOCAD PLIN5 PIK3AP1 TPM4 CIT EBF1 EPB41L4B GATA4 GNA14 WWTR1 CACNA2D3 TBC1D1 KCNN2 SYNE3 TMEM178B PDE1C HCLS1 DOCK2 MYLK3 BACH2 CCDC80 KLHL4 TOP2A TLR4 ASPM RAB27B RRAS2 LRRC53 PRIMA1 HMGN3 ARHGAP6 ALPK3 BZW2 PCDH9 ZBTB46 TCP11L2 RALGPS2 RESF1 CRIM1 RPS6KA5 SVEP1 SVIL ANGPTL4 CHCHD3 ADAMTS12 CASZ1 NIPSNAP2 MAP3K20 CNTN4 TPM1 SLC4A3 SLC27A1 ADAMTS9 RNF144B PFKFB1 FAM111B SIK2 CPNE5 PSMA1 STAB1 SH3RF1 OTULINL SYT2 MLIP GPC5 SLC38A11 PAPPA ADGRL4 MRPS25 ITGA10 IGF1 MLXIPL MFSD11 NCK2 MLYCD PIK3R1 GFOD1 SMAP2 PKP4 PDE3B MAMDC2 SPARC PRKD1 DTNA STRADB TMEM132B PPFIA2 PRKCA
